Paper: PMC8500332
Source: Rummagene, which extracts columns of genes from supplementary tables. Genes are given as human symbols even where the study used another organism, and not in the table's order.

Column: LSA-2021-01224_TableS1.xlsx-Table_S1-Table_S1_List_of_DEGs_identified_by_RNA_sequencing_with_n-butyrate_treatment_in_iHEECs_Luc
Genes (1546): ABAT ABCA12 ABCA3 ABCA9 ABCB1 ABCC3 ABCG1 ABCG4 ABI3BP ABLIM1 ABLIM2 ABTB2 ABTB3 ACHE ACOT1 ACOX2 ACP7 ACSBG1 ACTA2 ACTG2 ACTN2 ACVR1C ACVRL1 ADAM11 ADAM12 ADAM22 ADAM28 ADAM33 ADAMTS10 ADAMTS14 ADAMTS2 ADAMTS9 ADCY4 ADCY5 ADCYAP1R1 ADD2 ADGRB3 ADGRG1 ADGRL1 ADGRV1 ADRA1B ADRB2 AFAP1L2 AGAP2 AIF1L AK7 AKAP6 ALDH1L2 ALDH3B1 ALOXE3 ALPL ALS2CL AMPH ANGPTL4 ANKFN1 ANKRD1 ANKRD10 ANKRD24 ANKRD55 ANKRD6 ANKS1B ANOS1 AOC1 AOC2 AOC3 AP1S3 APLP1 APOB APOE APOL6 AQP3 ARC AREG ARFGEF3 ARG2 ARHGAP24 ARHGAP26 ARHGAP27 ARHGAP4 ARHGAP44 ARHGAP45 ARHGAP9 ARHGEF17 ARID3B ARL4C ARMH1 ARMH4 ARRDC3 ASB9 ASPA ASPHD1 ASPNAT ASRGL1 ASXL3 ATCAY ATOH1 ATOH8 ATP12A ATP13A5 ATP1A3 ATP1B2 ATP2A3 ATP2B2 ATP7B ATP8A2 ATP8B4 ATRNL1 AVEN B3GALT1 B3GNT5 B3GNT9 B4GALNT3 B4GALNT4 BAIAP2 BAIAP2L2 BAIAP3 BCAN BCAS1 BCL11A BCL11B BDH2 BEND4 BEX2 BEX4 BEX5 BIK BLID BLK BMP6 BMP8A BMP8B BNC2 BRINP1 BRINP3 BRSK1 BSN BTBD16 BTN3A1 BTN3A3 C11orf96 C12orf60 C14orf132 C16orf46 C1QL1 C1QL4 C1QTNF6 C1R C1RL C1S C1orf115 C1orf141 C2CD4C C3AR1 C4A C4B C7orf57 C8orf82 CA13 CA4 CA8 CABP7 CACHD1 CACNA1G CACNA1H CACNG6 CACNG7 CADM1 CALB2 CALCA CALHM2 CAMK2B CAMK2D CAMSAP3 CAP2 CAPN6 CARD11 CARD9 CARMIL3 CASD1 CASP1 CASZ1 CAV1 CAVIN2 CAVIN3 CBR3 CCDC126 CCDC152 CCDC184 CCDC200 CCDC68 CCDC8 CCDC85A CCDC87 CCDC88C CCK CCL2 CCL20 CCL26 CCN2 CCN3 CCN4 CCNA1 CCNB3 CCND2 CCNO CCRL2 CD109 CD19 CD22 CD24 CD274 CD33 CD34 CD3D CD40 CD79B CD83 CD84 CDA CDC42BPG CDH15 CDH23 CDH6 CDIP1 CDK15 CDK18 CDK20 CDK4 CDK5R2 CDKN2C CDO1 CDON CDS1 CDX2 CEACAM1 CEBPA CEBPD CELF5 CEMIP CEND1 CERS4 CERS6 CES1 CFD CFH CGN CHCHD10 CHD3 CHGB CHRM2 CHRM4 CHRNA5 CHRNA7 CHRNB1 CHST1 CHST11 CHST2 CHST3 CHST6 CHST8 CIB2 CILP2 CITED4 CKAP4 CKB CKM CLCA2 CLCF1 CLCN4 CLDN1 CLDN3 CLEC14A CLEC2B CLGN CLMN CLMP CLSTN2 CMTM8 CMYA5 CNFN CNGA1 CNNM4 CNTN6 COL10A1 COL16A1 COL17A1 COL1A1 COL1A2 COL2A1 COL3A1 COL4A4 COL4A5 COL5A1 COL5A2 COL5A3 COL6A3 COL8A2 COL9A2 COLEC11 COLEC12 COMP COPZ2 CORO1A CORO2A COX6B2 CPA4 CPAMD8 CPE CPEB2 CPM CPNE5 CPXM1 CRABP2 CRACD CREB3L1 CREB3L3 CREB5 CRIP2 CRISPLD2 CRLF1 CRTAC1 CRYBG2 CRYM CSF1 CSF2 CSF3 CSMD1 CSPG5 CTF1 CTHRC1 CTSK CTSV CTSW CUEDC1 CUL7 CX3CL1 CXADR CXCL12 CXCL14 CXCL16 CXCL2 CXCL3 CXCL5 CXCL8 CXCR4 CYBA CYBRD1 CYP11A1 CYP1A1 CYP24A1 CYP27C1 CYP2R1 CYP4F11 CYP4F12 CYP4F22 CYRIA CYSLTR1 DACT3 DAPK2 DAW1 DCHS1 DCLK2 DCLK3 DDN DDO DDR2 DDTL DDX60 DENND1C DENND2A DENND2C DERL3 DES DGAT2 DHDH DHRS12 DHRS2 DHX58 DIO2 DIRAS1 DISP2 DISP3 DLGAP3 DLL3 DLL4 DLX3 DLX4 DMBX1 DMKN DMRTA1 DNAAF3 DNAH2 DNAH7 DNAI1 DNAJA4 DNAJC28 DNER DNM3 DOC2A DPYSL5 DRAXIN DRC8 DTX1 DTX4 DUSP1 DUSP5 DUSP9 EAF2 EBF2 ECSCR EDA EDIL3 EEF1A2 EFEMP2 EFHD1 EFNA3 EFR3B EGFL7 EGLN3 EGR1 EGR2 ELAPOR2 ELAVL3 ELFN1 ELMOD1 ELOVL3 ELOVL4 ELOVL7 EMILIN1 EML5 EML6 EMP3 EN1 ENPP1 ENPP4 ENPP5 ENTPD2 EPB41L4A EPB41L4B EPB41L5 EPC1 EPHA10 EPHB1 EPHB6 EPHX2 EPOP EPPK1 EPS8L1 ERAP2 ERBB3 EREG ERICH5 ESAM ESM1 ESPN ESYT3 ETNK2 ETV4 EVI2A EXPH5 EXTL1 F10 F11R F2RL2 FAAH2 FABP5 FADS2 FAM107A FAM117A FAM131C FAM184A FAM20A FAM222A FAM241B FAM43B FAM78B FAM89A FAP FAS FAXDC2 FBLN7 FBXL16 FBXL2 FBXO2 FBXO27 FBXO32 FBXO4 FBXW4 FCHO1 FER1L6 FGD2 FGF23 FGF7 FGFR3 FGFR4 FHAD1 FHIP1A FHL1 FIBCD1 FILIP1 FJX1 FLT1 FLT4 FMN1 FMO4 FMO5 FNDC1 FOLR1 FOS FOSB FOXA1 FOXA2 FOXA3 FOXF1 FOXL2 FOXO6 FRAS1 FREM2 FRMPD4 FRY FSTL4 FTCD FUOM FUT1 FXYD7 FZD9 GABRQ GADD45G GAL3ST1 GAL3ST3 GAL3ST4 GALNT12 GALNT14 GALNT18 GALNT5 GAP43 GARIN1B GARNL3 GASK1B GBP4 GBP5 GBX2 GCA GCH1 GCK GDAP1 GDF6 GDPD1 GDPD5 GFI1 GFOD1 GFRA3 GHR GIMAP2 GIMAP5 GIPC3 GIPR GJA1 GJA3 GJB3 GLDC GLMP GLT8D1 GLT8D2 GMNC GNA15 GNAL GNAZ GNG4 GNG7 GOLGA6L7 GOLGA7B GP1BA GPC5 GPC6 GPR132 GPR160 GPR19 GPR20 GPR3 GPR35 GPR4 GPR50 GPR55 GPR63 GPR87 GPRIN1 GPRIN3 GREB1 GRHL1 GRID2IP GRIN2A GRIN3A GRM4 GSDMB GTF2I GTF2IRD2B GUCY1A2 GUCY1B1 H2BC7 HAND1 HAP1 HBEGF HES2 HES6 HES7 HEXA HEY1 HEY2 HEYL HHIP HIC1 HID1 HIP1R HKDC1 HLA-DMA HLA-DQB1 HLA-DRB1 HMCN1 HMGCL HMX2 HMX3 HNMT HOMER1 HOMER2 HOXA1 HOXC11 HOXC12 HOXC13 HOXC6 HOXD11 HPCAL4 HPSE HRNR HS6ST3 HSD11B1 HSD11B2 HSD3B7 HSPA12B HSPA1A HSPA1B HSPA2 HSPA4L HSPA6 HSPB6 HSPB9 HTR7 HUS1B HVCN1 HYAL1 ICOSLG ID4 IFI16 IFI35 IFI44L IFIT2 IFIT3 IFITM1 IFNLR1 IGF2 IGFBP2 IGFBP3 IGFBP6 IGFBPL1 IGFN1 IGSF1 IGSF3 IGSF9 IGSF9B IL10RA IL11 IL17RD IL18R1 IL1A IL22RA1 IL23R IL24 IL2RB IL31RA IL33 IL33R IL6 IL6R ILDR2 INA INPP5D INSRR INSYN1 IPO9 IQGAP2 IRAG1 IRAG2 IRF4 IRF5 IRF6 IRF8 IRGM IRX3 ISLR ITGA11 ITGA2B ITGA7 ITGA9 ITGAD ITGAX ITIH5 ITPKB ITPR1 JADE2 JAG2 JAKMIP2 JAKMIP3 JCAD JDP2 JPH2 JPH3 JPH4 KANK1 KANK3 KBTBD11 KBTBD8 KCNA5 KCNC3 KCNE4 KCNG3 KCNH2 KCNH3 KCNJ10 KCNJ15 KCNJ2 KCNK3 KCNK7 KCNMA1 KCNMB4 KCNN1 KCNN2 KCNQ3 KCNQ4 KCTD15 KCTD16 KDR KHDRBS3 KIAA0040 KIAA0319 KIAA0513 KIAA0825 KIAA1671 KIAA1755 KIF12 KIF17 KIF1A KIF21B KIF26A KIF26B KIF5A KIF5C KIRREL2 KIT KLC3 KLF15 KLF5 KLHL29 KRABD2 KREMEN1 KREMEN2 KRT15 KRT33B KRT34 KRT79 KRT81 KRTAP2-3 L1CAM LAMA1 LAMA2 LAMA4 LAMP3 LDHD LFNG LGI3 LGMN LHB LHX2 LIMCH1 LINGO1 LIPG LLGL2 LMCD1 LMO1 LMTK1 LMTK3 LMX1B LOC102724560 LONRF2 LOXL1 LPAR1 LPAR3 LPAR5 LRFN1 LRG1 LRP1B LRRC15 LRRC17 LRRC20 LRRC41 LRRC4B LRRC8B LRRC8E LRRK1 LRTM3 LSAMP LTK LUZP2 LXN LYPD3 LYPD5 LYPD6 MAFA MAFB MAGEB2 MAGEC1 MAGED1 MAGED4B MAGEE1 MAGI2 MALL MAN1C1 MAOA MAOB MAP2 MAP3K15 MAP3K21 MAP3K9 MAPK13 MAPK15 MAPK8IP1 MAPK8IP2 MAPT MARS2 MARVELD1 MASP1 MAST1 MAT1A MATK MATN3 MATN4 MBLAC1 MCF2L MCF2L2 MCOLN2 MDFI MED12L MEIOC MEIS1 MELTF MEOX1 MEOX2 MERTK MEST MFAP3L MFNG MGAM2 MGAT3 MGAT4A MISP3 MITF MLF1 MLXIPL MMP10 MMP14 MMP15 MMP2 MMP3 MMP9 MOB3B MOV10 MOV10L1 MPP2 MPP7 MPZL3 MRPL53 MSANTD1 MSC MST1 MST1R MT1G MT3 MTARC1 MTUS2 MUC1 MUC16 MUC19 MUC3A MUC5B MXRA5 MYEF2 MYEOV MYH14 MYO1D MYO1F MYO1G MYO5B MYO7A MYOF MYOM1 MYRIP N4BP3 NAALAD2 NAGLU NALF1 NANOS1 NAP1L2 NAT1 NCAM1 NCKAP5 NCOA2 NCR3 NDRG2 NDRG4 NDST3 NEDD4L NEDD9 NEFL NEFM NELL2 NES NEXN NFASC NFATC4 NGEF NGFR NIPAL1 NKD1 NKD2 NKX2-3 NKX6-1 NMI NMNAT3 NMU NNMT NNT NOD2 NOS2 NOTCH3 NOTCH4 NOVA2 NPAS1 NPL NPPB NPPC NPTX1 NPTX2 NPW NR2F1 NR3C2 NR4A1 NR4A3 NRARP NREP NRG1 NRG2 NRG4 NRGN NRIP3 NRP1 NRP2 NRTN NRXN2 NSG1 NTN1 NTRK1 NUDT10 NUP62CL NUPR1 NYAP1 OAS2 OASL OBSL1 ODAD1 OGDHL OLFM1 OLFM2 OLFM4 OLFML3 OLIG2 ONECUT2 OR51S1 ORAI3 OSBP2 OSR2 OTOGL OTUB2 OTUD7A OXTR P2RX5 P2RX6 P2RY1 P2RY2 P2RY6 P2RY8 P3H3 PACSIN1 PADI2 PADI3 PAG1 PAIP2B PALM3 PAMR1 PAPPA PARD6A PARD6B PARP10 PARP9 PATZ1 PAX9 PCDH1 PCDH10 PCDH17 PCDH18 PCDH19 PCDH9 PCDHA1 PCDHA3 PCDHA6 PCDHAC1 PCDHB4 PCDHB5 PCDHB6 PCDHGA12 PCDHGA7 PCDHGA8 PCDHGB7 PCLO PCP4L1 PCSK1N PCSK9 PCYT1B PDE11A PDE2A PDE3B PDE5A PDE7B PDGFA PDGFD PDGFRA PDGFRB PDLIM3 PDZD4 PDZD7 PEG10 PEX39 PGBD5 PGF PHETA2 PHF11 PHF19 PHF2 PHF21B PHOSPHO1 PI3 PIEZO2 PIGH PIK3AP1 PIK3CG PITX2 PITX3 PIWIL2 PKD1L1 PKD1L2 PKHD1 PKP1 PKP3 PLAAT4 PLAC1 PLCG2 PLCL1 PLEKHB1 PLEKHG1 PLEKHG5 PLEKHH1 PLEKHH2 PLIN4 PLIN5 PLPPR4 PLS1 PLXDC2 PMEL PODN PODXL2 POLR3G POMGNT2 POSTN POU3F1 POU3F3 POU4F1 POU5F1 PPARGC1B PPFIA3 PPFIA4 PPFIBP2 PPM1E PPM1J PPM1L PPP1R13B PPP1R14A PPP1R14C PPP1R16B PPP1R1B PPP1R2B PPP1R9A PPP2R2B PPP2R2C PPP4R4 PRAME PRDM5 PRKAA2 PRKCB PRKCG PRKCZ PROM2 PROSER2 PROX1 PRR20G PRR5 PRRG3 PRRX1 PRSS16 PRSS3 PSD PSG1 PSG5 PSMB10 PTCHD4 PTGER3 PTGES PTGFR PTGIS PTHLH PTPN3 PURG PYCARD PYROXD2 RAB11FIP1 RAB11FIP4 RAB37 RAB39B RAB3IP RAB6B RAB6C RADIL RADX RAET1L RALGAPA2 RALGPS1 RAP1GAP RARRES1 RASD1 RASD2 RASGRP2 RASL11B RASSF10 RASSF2 RASSF9 RBM11 RBM43 RBMS3 REEP6 REPS2 RET RETREG1 RFPL4A RFPL4AL1 RGCC RGMA RGS16 RGS2 RGS9 RHBDL3 RHOJ RHOV RHPN1 RIMKLA RIMS3 RINL RNASE1 RND1 RND2 RNF128 ROPN1L RPL3L RPP25 RTBDN RTN1 RTN4R RTN4RL1 RUNDC3B RYR1 SAA1 SACK1E SACK1H SAG SAMD5 SAMD9L SAXO3 SBK1 SBSN SCAMP5 SCAND3 SCARA3 SCARA5 SCG2 SCG5 SCIN SCN3A SCN3B SCN5A SCUBE1 SDK2 SECTM1 SEMA3F SEMA3G SEMA4D SEMA5A SEMA6A SEMA6C SEMA7A SERINC2 SERPINA1 SERPINA5 SERPINB2 SERPINB7 SERPIND1 SERPING1 SERPINH1 SERPINI1 SERTAD4 SESN3 SEZ6L2 SFMBT2 SFN SFRP1 SGSM1 SH2D2A SH2D3C SH3GL2 SH3GL3 SH3YL1 SHE SHF SHISAL1 SHLD1 SIRT4 SIX5 SLAIN1 SLC14A1 SLC15A3 SLC16A10 SLC16A12 SLC17A7 SLC22A17 SLC22A31 SLC24A3 SLC25A27 SLC25A4 SLC29A2 SLC29A4 SLC2A10 SLC2A12 SLC2A4 SLC2A8 SLC30A3 SLC38A3 SLC40A1 SLC44A3 SLC45A1 SLC45A4 SLC47A1 SLC47A2 SLC52A3 SLC5A5 SLC6A17 SLC6A8 SLC6A9 SLC7A8 SLC8A3 SLC9B2 SLCO4A1 SLFN12L SLIT1 SLIT3 SMAD1 SMIM10L2B SMIM24 SMIM32 SMIM47 SMPDL3A SMYD1 SNAI3 SNCB SNED1 SOBP SORBS1 SORCS2 SORL1 SOX4 SP140 SP6 SP9 SPACA6 SPARC SPATA18 SPATA6 SPHKAP SPINT1 SPINT2 SPN SPNS2 SPOCK3 SPP1 SPRY3 SPTB SPZ1 SRCIN1 SRGAP3 SRXN1 SSC5D SSPN SSTR1 SSTR2 SSX1 ST14 ST6GALNAC3 STAC2 STAT4 STC1 STEAP1 STK26 STON2 STOX1 STOX2 STRBP STX11 STXBP2 STYK1 SULF2 SULT1A1 SUN3 SUSD1 SUSD2 SUSD4 SV2B SVEP1 SYDE1 SYN1 SYNC SYP SYPL2 SYT12 SYT15 SYT15B SYT3 SYT7 SYTL1 SYTL5 TAF4B TAFA3 TAFA4 TAGLN3 TAMALIN TAPBPL TBX1 TCEAL7 TCF15 TCF21 TCF24 TCF4 TDRD10 TDRD3 TDRKH TENM1 TENM2 TENM4 TENT5A TENT5B TERT TESC TESPA1 TEX15 TEX19 TFAP2B TFCP2L1 TFPI2 TGFA TGFB1I1 TGM2 THBS2 THSD1 THSD7B TIAM1 TIE1 TIGD3 TINAGL1 TJP3 TK2 TLCD3B TLCD4 TLL2 TLR3 TLR5 TLX3 TMC6 TMC7 TMCC2 TMEM108 TMEM119 TMEM129 TMEM151A TMEM156 TMEM169 TMEM170B TMEM182 TMEM255A TMEM255B TMEM38A TMEM38B TMEM52 TMEM59L TMEM63C TMEM74 TMEM86A TMEM92 TMT1A TMTC1 TMTC2 TNFRSF11A TNFRSF11B TNFRSF14 TNFRSF19 TNFRSF25 TNFRSF8 TNIP3 TNK1 TNNT1 TNRC18 TNS3 TOM1L1 TOX TP53 TP63 TPD52L1 TPO TPPP TPPP3 TRHDE TRIL TRIM22 TRIM36 TRIM54 TRIM55 TRIM58 TRIM72 TRIM8 TRIM9 TRIML2 TRMT9B TRNP1 TRPM4 TRPM8 TSHZ1 TSPAN13 TSPAN32 TSPAN33 TSPAN8 TSPYL5 TTBK1 TTYH2 TUBA4A TUBAL3 TUBB4A TUFT1 TXNDC15 UBA7 UBASH3B UBE2E2 UBE2Q2 UBN2 UFC1 UGT8 UNC13A UNC5C USH1G USP2 USP51 VCAN VGF VPS35L VSIG2 VWA1 VWA5B2 VWC2 VWF VXN WASF3 WDR17 WDR72 WFDC2 WFDC3 WHRN WIPF3 WNK2 WNT11 WNT16 WNT5A XAF1 XIRP1 XIRP2 XKR5 YBX2 ZBTB46 ZCCHC12 ZDHHC11 ZDHHC11B ZDHHC23 ZFHX2 ZFYVE28 ZHX2 ZNF215 ZNF229 ZNF232 ZNF280A ZNF280B ZNF334 ZNF362 ZNF439 ZNF454 ZNF469 ZNF483 ZNF503 ZNF560 ZNF578 ZNF629 ZNF704 ZNF804A ZNF827 ZNF843 ZNF860 ZXDA

Column: LSA-2021-01224_TableS1.xlsx-Table_S1-Unnamed_2
Genes (1542): ABAT ABCA12 ABCA3 ABCA9 ABCB1 ABCC3 ABCG1 ABCG4 ABI3BP ABLIM1 ABLIM2 ABTB2 ABTB3 ACHE ACOT1 ACOX2 ACP7 ACSBG1 ACTA2 ACTG2 ACTN2 ACVR1C ACVRL1 ADAM11 ADAM12 ADAM22 ADAM28 ADAM33 ADAMTS10 ADAMTS14 ADAMTS2 ADAMTS9 ADCY4 ADCY5 ADCYAP1R1 ADD2 ADGRB3 ADGRG1 ADGRL1 ADGRV1 ADRA1B ADRB2 AFAP1L2 AGAP2 AIF1L AK7 AKAP6 ALDH1L2 ALDH3B1 ALOXE3 ALPL ALS2CL AMPH ANGPTL4 ANKFN1 ANKRD1 ANKRD10 ANKRD24 ANKRD55 ANKRD6 ANKS1B ANOS1 AOC1 AOC2 AOC3 AP1S3 APLP1 APOB APOE APOL6 AQP3 ARC AREG ARFGEF3 ARG2 ARHGAP24 ARHGAP26 ARHGAP27 ARHGAP4 ARHGAP44 ARHGAP45 ARHGAP9 ARHGEF17 ARID3B ARL4C ARMH1 ARMH4 ARRDC3 ASB9 ASPA ASPHD1 ASPNAT ASRGL1 ASXL3 ATCAY ATOH1 ATOH8 ATP12A ATP13A5 ATP1A3 ATP1B2 ATP2A3 ATP2B2 ATP7B ATP8A2 ATP8B4 ATRNL1 AVEN B3GALT1 B3GNT5 B3GNT9 B4GALNT3 B4GALNT4 BAIAP2 BAIAP2L2 BAIAP3 BCAN BCAS1 BCL11A BCL11B BDH2 BEND4 BEX2 BEX4 BEX5 BIK BLID BLK BMP6 BMP8A BMP8B BNC2 BRINP1 BRINP3 BRSK1 BSN BTBD16 BTN3A1 BTN3A3 C11orf96 C12orf60 C14orf132 C16orf46 C1QL1 C1QL4 C1QTNF6 C1R C1RL C1S C1orf115 C1orf141 C2CD4C C3AR1 C4A C4B C7orf57 C8orf82 CA13 CA4 CA8 CABP7 CACHD1 CACNA1G CACNA1H CACNG6 CACNG7 CADM1 CALB2 CALCA CALHM2 CAMK2B CAMK2D CAMSAP3 CAP2 CAPN6 CARD11 CARD9 CARMIL3 CASD1 CASP1 CASZ1 CAV1 CAVIN2 CAVIN3 CBR3 CCDC126 CCDC152 CCDC184 CCDC200 CCDC68 CCDC8 CCDC85A CCDC87 CCDC88C CCK CCL2 CCL20 CCL26 CCN2 CCN3 CCN4 CCNA1 CCNB3 CCND2 CCNO CCRL2 CD109 CD19 CD22 CD24 CD274 CD33 CD34 CD3D CD40 CD79B CD83 CD84 CDA CDC42BPG CDH15 CDH23 CDH6 CDIP1 CDK15 CDK18 CDK20 CDK4 CDK5R2 CDKN2C CDO1 CDON CDS1 CDX2 CEACAM1 CEBPA CEBPD CELF5 CEMIP CEND1 CERS4 CERS6 CES1 CFD CFH CGN CHCHD10 CHD3 CHGB CHRM2 CHRM4 CHRNA5 CHRNA7 CHRNB1 CHST1 CHST11 CHST2 CHST3 CHST6 CHST8 CIB2 CILP2 CITED4 CKAP4 CKB CKM CLCA2 CLCF1 CLCN4 CLDN1 CLDN3 CLEC14A CLEC2B CLGN CLMN CLMP CLSTN2 CMTM8 CMYA5 CNFN CNGA1 CNNM4 CNTN6 COL10A1 COL16A1 COL17A1 COL1A1 COL1A2 COL2A1 COL3A1 COL4A4 COL4A5 COL5A1 COL5A2 COL5A3 COL6A3 COL8A2 COL9A2 COLEC11 COLEC12 COMP COPZ2 CORO1A CORO2A COX6B2 CPA4 CPAMD8 CPE CPEB2 CPM CPNE5 CPXM1 CRABP2 CRACD CREB3L1 CREB3L3 CREB5 CRIP2 CRISPLD2 CRLF1 CRTAC1 CRYBG2 CRYM CSF1 CSF2 CSF3 CSMD1 CSPG5 CTF1 CTHRC1 CTSK CTSV CTSW CUEDC1 CUL7 CX3CL1 CXADR CXCL12 CXCL14 CXCL16 CXCL2 CXCL3 CXCL5 CXCL8 CXCR4 CYBA CYBRD1 CYP11A1 CYP1A1 CYP24A1 CYP27C1 CYP2R1 CYP4F11 CYP4F12 CYP4F22 CYRIA CYSLTR1 DACT3 DAPK2 DAW1 DCHS1 DCLK2 DCLK3 DDN DDO DDR2 DDTL DDX60 DENND1C DENND2A DENND2C DERL3 DES DGAT2 DHDH DHRS12 DHRS2 DHX58 DIO2 DIRAS1 DISP2 DISP3 DLGAP3 DLL3 DLL4 DLX3 DLX4 DMBX1 DMKN DMRTA1 DNAAF3 DNAH2 DNAH7 DNAI1 DNAJA4 DNAJC28 DNER DNM3 DOC2A DPYSL5 DRAXIN DRC8 DTX1 DTX4 DUSP1 DUSP5 DUSP9 EAF2 EBF2 ECSCR EDA EDIL3 EEF1A2 EFEMP2 EFHD1 EFNA3 EFR3B EGFL7 EGLN3 EGR1 EGR2 ELAPOR2 ELAVL3 ELFN1 ELMOD1 ELOVL3 ELOVL4 ELOVL7 EMILIN1 EML5 EML6 EMP3 EN1 ENPP1 ENPP4 ENPP5 ENTPD2 EPB41L4A EPB41L4B EPB41L5 EPC1 EPHA10 EPHB1 EPHB6 EPHX2 EPOP EPPK1 EPS8L1 ERAP2 ERBB3 EREG ERICH5 ESAM ESM1 ESPN ESYT3 ETNK2 ETV4 EVI2A EXPH5 EXTL1 F10 F11R F2RL2 FAAH2 FABP5 FADS2 FAM107A FAM117A FAM131C FAM184A FAM20A FAM222A FAM241B FAM43B FAM78B FAM89A FAP FAS FAXDC2 FBLN7 FBXL16 FBXL2 FBXO2 FBXO27 FBXO32 FBXO4 FBXW4 FCHO1 FER1L6 FGD2 FGF23 FGF7 FGFR3 FGFR4 FHAD1 FHIP1A FHL1 FIBCD1 FILIP1 FJX1 FLT1 FLT4 FMN1 FMO4 FMO5 FNDC1 FOLR1 FOS FOSB FOXA1 FOXA2 FOXA3 FOXF1 FOXL2 FOXO6 FRAS1 FREM2 FRMPD4 FRY FSTL4 FTCD FUOM FUT1 FXYD7 FZD9 GABRQ GADD45G GAL3ST1 GAL3ST3 GAL3ST4 GALNT12 GALNT14 GALNT18 GALNT5 GAP43 GARIN1B GARNL3 GASK1B GBP4 GBP5 GBX2 GCA GCH1 GCK GDAP1 GDF6 GDPD1 GDPD5 GFI1 GFOD1 GFRA3 GHR GIMAP2 GIMAP5 GIPC3 GIPR GJA1 GJA3 GJB3 GLDC GLMP GLT8D1 GLT8D2 GMNC GNA15 GNAL GNAZ GNG4 GNG7 GOLGA6L7 GOLGA7B GP1BA GPC5 GPC6 GPR132 GPR160 GPR19 GPR20 GPR3 GPR35 GPR4 GPR50 GPR55 GPR63 GPR87 GPRIN1 GPRIN3 GREB1 GRHL1 GRID2IP GRIN2A GRIN3A GRM4 GSDMB GTF2I GTF2IRD2B GUCY1A2 GUCY1B1 H2BC7 HAND1 HAP1 HBEGF HES2 HES6 HES7 HEXA HEY1 HEY2 HEYL HHIP HIC1 HID1 HIP1R HKDC1 HLA-DMA HLA-DQB1 HLA-DRB1 HMCN1 HMGCL HMX2 HMX3 HNMT HOMER1 HOMER2 HOXA1 HOXC11 HOXC12 HOXC13 HOXC6 HOXD11 HPCAL4 HPSE HRNR HS6ST3 HSD11B1 HSD11B2 HSD3B7 HSPA12B HSPA1A HSPA1B HSPA2 HSPA4L HSPA6 HSPB6 HSPB9 HTR7 HUS1B HVCN1 HYAL1 ICOSLG ID4 IFI16 IFI35 IFI44L IFIT2 IFIT3 IFITM1 IFNLR1 IGF2 IGFBP2 IGFBP3 IGFBP6 IGFBPL1 IGFN1 IGSF1 IGSF3 IGSF9 IGSF9B IL10RA IL11 IL17RD IL18R1 IL1A IL22RA1 IL23R IL24 IL2RB IL31RA IL33 IL33R IL6 IL6R ILDR2 INA INPP5D INSRR INSYN1 IPO9 IQGAP2 IRAG1 IRAG2 IRF4 IRF5 IRF6 IRF8 IRGM IRX3 ISLR ITGA11 ITGA2B ITGA7 ITGA9 ITGAD ITGAX ITIH5 ITPKB ITPR1 JADE2 JAG2 JAKMIP2 JAKMIP3 JCAD JDP2 JPH2 JPH3 JPH4 KANK1 KANK3 KBTBD11 KBTBD8 KCNA5 KCNC3 KCNE4 KCNG3 KCNH2 KCNH3 KCNJ10 KCNJ15 KCNJ2 KCNK3 KCNK7 KCNMA1 KCNMB4 KCNN1 KCNN2 KCNQ3 KCNQ4 KCTD15 KCTD16 KDR KHDRBS3 KIAA0040 KIAA0319 KIAA0513 KIAA0825 KIAA1671 KIAA1755 KIF12 KIF17 KIF1A KIF21B KIF26A KIF26B KIF5A KIF5C KIRREL2 KIT KLC3 KLF15 KLF5 KLHL29 KRABD2 KREMEN1 KREMEN2 KRT15 KRT33B KRT34 KRT79 KRT81 KRTAP2-3 L1CAM LAMA1 LAMA2 LAMA4 LAMP3 LDHD LFNG LGI3 LGMN LHB LHX2 LIMCH1 LINGO1 LIPG LLGL2 LMCD1 LMO1 LMTK1 LMTK3 LMX1B LONRF2 LOXL1 LPAR1 LPAR3 LPAR5 LRFN1 LRG1 LRP1B LRRC15 LRRC17 LRRC20 LRRC41 LRRC4B LRRC8B LRRC8E LRRK1 LRTM3 LSAMP LTK LUZP2 LXN LYPD3 LYPD5 LYPD6 MAFA MAFB MAGEB2 MAGEC1 MAGED1 MAGED4B MAGEE1 MAGI2 MALL MAN1C1 MAOA MAOB MAP2 MAP3K15 MAP3K21 MAP3K9 MAPK13 MAPK15 MAPK8IP1 MAPK8IP2 MAPT MARS2 MARVELD1 MASP1 MAST1 MAT1A MATK MATN3 MATN4 MBLAC1 MCF2L MCF2L2 MCOLN2 MDFI MED12L MEIOC MEIS1 MELTF MEOX1 MEOX2 MERTK MEST MFAP3L MFNG MGAM2 MGAT3 MGAT4A MISP3 MITF MLF1 MLXIPL MMP10 MMP14 MMP15 MMP2 MMP3 MMP9 MOB3B MOV10 MOV10L1 MPP2 MPP7 MPZL3 MRPL53 MSANTD1 MSC MST1 MST1R MT1G MT3 MTARC1 MTUS2 MUC1 MUC16 MUC19 MUC3A MUC5B MXRA5 MYEF2 MYEOV MYH14 MYO1D MYO1F MYO1G MYO5B MYO7A MYOF MYOM1 MYRIP N4BP3 NAALAD2 NAGLU NALF1 NANOS1 NAP1L2 NAT1 NCAM1 NCKAP5 NCOA2 NCR3 NDRG2 NDRG4 NDST3 NEDD4L NEDD9 NEFL NEFM NELL2 NES NEXN NFASC NFATC4 NGEF NGFR NIPAL1 NKD1 NKD2 NKX2-3 NKX6-1 NMI NMNAT3 NMU NNMT NNT NOD2 NOS2 NOTCH3 NOTCH4 NOVA2 NPAS1 NPL NPPB NPPC NPTX1 NPTX2 NPW NR2F1 NR3C2 NR4A1 NR4A3 NRARP NREP NRG1 NRG2 NRG4 NRGN NRIP3 NRP1 NRP2 NRTN NRXN2 NSG1 NTN1 NTRK1 NUDT10 NUP62CL NUPR1 NYAP1 OAS2 OASL OBSL1 ODAD1 OGDHL OLFM1 OLFM2 OLFM4 OLFML3 OLIG2 ONECUT2 OR51S1 ORAI3 OSBP2 OSR2 OTOGL OTUB2 OTUD7A OXTR P2RX5 P2RX6 P2RY1 P2RY2 P2RY6 P2RY8 P3H3 PACSIN1 PADI2 PADI3 PAG1 PAIP2B PALM3 PAMR1 PAPPA PARD6A PARD6B PARP10 PARP9 PATZ1 PAX9 PCDH1 PCDH10 PCDH17 PCDH18 PCDH19 PCDH9 PCDHA1 PCDHA3 PCDHA6 PCDHAC1 PCDHB4 PCDHB5 PCDHB6 PCDHGA12 PCDHGA7 PCDHGA8 PCDHGB7 PCLO PCP4L1 PCSK1N PCSK9 PCYT1B PDE11A PDE2A PDE3B PDE5A PDE7B PDGFA PDGFD PDGFRA PDGFRB PDLIM3 PDZD4 PDZD7 PEG10 PEX39 PGBD5 PGF PHETA2 PHF11 PHF19 PHF2 PHF21B PHOSPHO1 PI3 PIEZO2 PIGH PIK3AP1 PIK3CG PITX2 PITX3 PIWIL2 PKD1L1 PKD1L2 PKHD1 PKP1 PKP3 PLAAT4 PLAC1 PLCG2 PLCL1 PLEKHB1 PLEKHG1 PLEKHG5 PLEKHH1 PLEKHH2 PLIN4 PLIN5 PLPPR4 PLS1 PLXDC2 PMEL PODN PODXL2 POLR3G POMGNT2 POSTN POU3F1 POU3F3 POU4F1 POU5F1 PPARGC1B PPFIA3 PPFIA4 PPFIBP2 PPM1E PPM1J PPM1L PPP1R13B PPP1R14A PPP1R14C PPP1R16B PPP1R1B PPP1R2B PPP1R9A PPP2R2B PPP2R2C PPP4R4 PRAME PRDM5 PRKAA2 PRKCB PRKCG PRKCZ PROM2 PROSER2 PROX1 PRR20G PRR5 PRRG3 PRRX1 PRSS16 PRSS3 PSD PSG1 PSG5 PSMB10 PTCHD4 PTGER3 PTGES PTGFR PTGIS PTHLH PTPN3 PURG PYCARD PYROXD2 RAB11FIP1 RAB11FIP4 RAB37 RAB39B RAB3IP RAB6B RAB6C RADIL RADX RAET1L RALGAPA2 RALGPS1 RAP1GAP RARRES1 RASD1 RASD2 RASGRP2 RASL11B RASSF10 RASSF2 RASSF9 RBM11 RBM43 RBMS3 REEP6 REPS2 RET RETREG1 RFPL4A RFPL4AL1 RGCC RGMA RGS16 RGS2 RGS9 RHBDL3 RHOJ RHOV RHPN1 RIMKLA RIMS3 RINL RNASE1 RND1 RND2 RNF128 ROPN1L RPL3L RPP25 RTBDN RTN1 RTN4R RTN4RL1 RUNDC3B RYR1 SAA1 SACK1E SACK1H SAG SAMD5 SAMD9L SBK1 SBSN SCAMP5 SCAND3 SCARA3 SCARA5 SCG2 SCG5 SCIN SCN3A SCN3B SCN5A SCUBE1 SDK2 SECTM1 SEMA3F SEMA3G SEMA4D SEMA5A SEMA6A SEMA6C SEMA7A SERINC2 SERPINA1 SERPINA5 SERPINB2 SERPINB7 SERPIND1 SERPING1 SERPINH1 SERPINI1 SERTAD4 SESN3 SEZ6L2 SFMBT2 SFN SFRP1 SGSM1 SH2D2A SH2D3C SH3GL2 SH3GL3 SH3YL1 SHE SHF SHISAL1 SHLD1 SIRT4 SIX5 SLAIN1 SLC14A1 SLC15A3 SLC16A10 SLC16A12 SLC17A7 SLC22A17 SLC22A31 SLC24A3 SLC25A27 SLC25A4 SLC29A2 SLC29A4 SLC2A10 SLC2A12 SLC2A4 SLC2A8 SLC30A3 SLC38A3 SLC40A1 SLC44A3 SLC45A1 SLC45A4 SLC47A1 SLC47A2 SLC52A3 SLC5A5 SLC6A17 SLC6A8 SLC6A9 SLC7A8 SLC8A3 SLC9B2 SLCO4A1 SLFN12L SLIT1 SLIT3 SMAD1 SMIM10L2B SMIM24 SMIM32 SMPDL3A SMYD1 SNAI3 SNCB SNED1 SOBP SORBS1 SORCS2 SORL1 SOX4 SP140 SP6 SP9 SPACA6 SPARC SPATA18 SPATA6 SPHKAP SPINT1 SPINT2 SPN SPNS2 SPOCK3 SPP1 SPRY3 SPTB SPZ1 SRCIN1 SRGAP3 SRXN1 SSC5D SSPN SSTR1 SSTR2 SSX1 ST14 ST6GALNAC3 STAC2 STAT4 STC1 STEAP1 STK26 STON2 STOX1 STOX2 STRBP STX11 STXBP2 STYK1 SULF2 SULT1A1 SUN3 SUSD1 SUSD2 SUSD4 SV2B SVEP1 SYDE1 SYN1 SYNC SYP SYPL2 SYT12 SYT15 SYT3 SYT7 SYTL1 SYTL5 TAF4B TAFA3 TAFA4 TAGLN3 TAMALIN TAPBPL TBX1 TCEAL7 TCF15 TCF21 TCF24 TCF4 TDRD10 TDRD3 TDRKH TENM1 TENM2 TENM4 TENT5A TENT5B TERT TESC TESPA1 TEX15 TEX19 TFAP2B TFCP2L1 TFPI2 TGFA TGFB1I1 TGM2 THBS2 THSD1 THSD7B TIAM1 TIE1 TIGD3 TINAGL1 TJP3 TK2 TLCD3B TLCD4 TLL2 TLR3 TLR5 TLX3 TMC6 TMC7 TMCC2 TMEM108 TMEM119 TMEM129 TMEM151A TMEM156 TMEM169 TMEM170B TMEM182 TMEM255A TMEM255B TMEM38A TMEM38B TMEM52 TMEM59L TMEM63C TMEM74 TMEM86A TMEM92 TMT1A TMTC1 TMTC2 TNFRSF11A TNFRSF11B TNFRSF14 TNFRSF19 TNFRSF25 TNFRSF8 TNIP3 TNK1 TNNT1 TNRC18 TNS3 TOM1L1 TOX TP53 TP63 TPD52L1 TPO TPPP TPPP3 TRHDE TRIL TRIM22 TRIM36 TRIM54 TRIM55 TRIM58 TRIM72 TRIM8 TRIM9 TRIML2 TRMT9B TRNP1 TRPM4 TRPM8 TSHZ1 TSPAN13 TSPAN32 TSPAN33 TSPAN8 TSPYL5 TTBK1 TTYH2 TUBA4A TUBAL3 TUBB4A TUFT1 TXNDC15 UBA7 UBASH3B UBE2E2 UBE2Q2 UBN2 UFC1 UGT8 UNC13A UNC5C USH1G USP2 USP51 VCAN VGF VPS35L VSIG2 VWA1 VWA5B2 VWC2 VWF VXN WASF3 WDR17 WDR72 WFDC2 WFDC3 WHRN WIPF3 WNK2 WNT11 WNT16 WNT5A XAF1 XIRP1 XIRP2 XKR5 YBX2 ZBTB46 ZCCHC12 ZDHHC11 ZDHHC11B ZDHHC23 ZFHX2 ZFYVE28 ZHX2 ZNF215 ZNF229 ZNF232 ZNF280A ZNF280B ZNF334 ZNF362 ZNF439 ZNF454 ZNF469 ZNF483 ZNF503 ZNF560 ZNF578 ZNF629 ZNF704 ZNF804A ZNF827 ZNF843 ZNF860 ZXDA
